Paper: PMC12317403
Gene lists read by software from the paper's tables and supplementary files (Rummagene). Names were converted to human gene symbols, whatever the organism studied; row order is not kept.

Column: CAS-116-2064.nxml-TABLE_1-Gene
Genes (8): ZSWIM6 MBD2 VAMP2 RBM4 PHOX2B GIGYF2 IRS4 MNX1

Column: CAS-116-2064-s001.docx-0-ABL1
Genes (14): SRC ATRX RICTOR CDK8 IKZF1 FGF3 CARD11 ZMAT3 NTRK1 MAP2K1 FOXP1 MYD88 EPCAM PRDM1

Column: CAS-116-2064-s001.docx-0-AKT1
Genes (13): MYBL1 CDKN2A AURKA ERBB2 RUNX1 PTEN GNA11 NTRK2 CBL IL7R MCL1 FGF4 STK11

Column: CAS-116-2064-s001.docx-0-AKT2
Genes (12): IRS2 NTRK3 ERBB3 CCND1 GNAQ FGFR1 SDHA MDM2 PTPN11 NBN CDKN2B AXL

Column: CAS-116-2064-s001.docx-0-AKT3
Genes (13): GNAS MDM4 PAX5 FGFR2 SDHC ERBB4 CEBPA NCOR1 JAK1 BCL2 TOP1 CCND2 RAC1

Column: CAS-116-2064-s001.docx-0-ALK
Genes (13): FGFR3 RAD52 BCL2L1 SERPINB3 CRKL ESR1 MED12 HGF NFKBIA PCK1 TP53 JAK2 CCND3

Column: CAS-116-2064-s001.docx-0-APC
Genes (13): HRAS TSC1 NKX2-1 JAK3 CSF1R SERPINB4 BRAF PDCD1LG2 EXT1 CCNE1 FGFR4 RAF1 MET

Column: CAS-116-2064-s001.docx-0-AR
Genes (13): KDM5A FLT1 EZH2 IDH1 NOTCH1 MPL SF3B1 TSC2 CD274 RARA PDGFRA CTNNB1 BRCA1

Column: CAS-116-2064-s001.docx-0-ARID1B
Genes (13): PDGFRB TSHR DDR2 SMAD4 CDK12 FLT3 FAT1 MYC RB1 BRCA2 KDR NOTCH2 IDH2

Column: CAS-116-2064-s001.docx-0-ASXL1
Genes (13): SMO NOTCH3 CDK4 FOXA1 VEGFA DNMT3A RECQL4 MYCL IFNG KIT BRIP1 PIK3CA FBXW7

Column: CAS-116-2064-s001.docx-0-ATM
Genes (13): EGFR NRAS EMSY SOX2 RET CDK6 FOXL2 WRN IGF1R KRAS PIK3CB FGF19 MYCN

Column: CAS-116-2064-s001.docx-2-ABCB11
Genes (16): FANCA CDK4 PIK3CA WRN SMARCB1 BLM TGFBR1 SDHAF2 MITF PRSS1 IDH1 GALNT12 NBN RECQL DDB2 ERCC2

Column: CAS-116-2064-s001.docx-2-ACVRL1
Genes (16): WT1 FANCC BMPR1A ITK MLH1 CDKN1B RECQL4 SDHB GATA2 SMARCE1 PTCH1 NF1 PMS1 ERCC3 DICER1 TMEM127

Column: CAS-116-2064-s001.docx-2-AKT1
Genes (16): XPA ERCC4 DIS3L2 NF2 MLH3 GBA1 PMS2 BRCA1 SOS1 JMJD1C TP53 RET CDKN1C SDHC PTEN FANCD2

Column: CAS-116-2064-s001.docx-2-ALK
Genes (16): XPC DKC1 CDKN2A SPINK1 NSD1 MPL ERCC5 GEN1 SDHD BRCA2 PTPN11 TRIM37 FANCE KIT POLD1 RHBDF2

Column: CAS-116-2064-s001.docx-2-APC
Genes (16): POLE TSC1 MRE11 LMO1 GJB2 RINT1 ETV6 FANCF SERPINA1 DOCK8 SPRTN BRIP1 RAD50 NTHL1 CEBPA XRCC2

Column: CAS-116-2064-s001.docx-2-ATM
Genes (14): TSC2 EGFR SRY MAX SETBP1 NTRK1 EXT1 RAD51 HFE BUB1B POLH MSH2 FANCG CFTR

Column: CAS-116-2064-s001.docx-2-ATR
Genes (15): RAD51B FANCM STAT3 CBL SLC25A13 CHEK2 MC1R POT1 ELANE EXT2 PALB2 RNF43 HMBS MSH3 TSHR

Column: CAS-116-2064-s001.docx-2-AXIN2
Genes (15): HNF1A RAD51C MSH6 CDC73 UROD RUNX1 MDH2 COL7A1 EZH2 STK11 PRDM9 ENG PAX5 FAS SLX4

Column: CAS-116-2064-s001.docx-2-BAP1
Genes (15): FH SUFU FAH SBDS SMAD4 VHL HOXB13 RAD51D MEN1 EPAS1 PRF1 CTR9 MTAP PDGFRA CDH1

Column: CAS-116-2064-s001.docx-2-BARD1
Genes (15): MET ABRAXAS1 CDK12 RB1 MUTYH PRKAR1A HRAS WAS EPCAM SDHA PHOX2B FLCN SMARCA4 CYLD TERT
